Paper: PMC5011444
Gene lists read by software from the paper's tables and supplementary files (Rummagene). Names were converted to human gene symbols, whatever the organism studied; row order is not kept.

Column: v1.xml-Table_1-Protein
Genes (14): EXD1, GTSF1, MAEL, TDRD5, TDRKH, PLD6, TDRD12, FKBP6, MORC1, DNMT3L, HENMT1, MOV10L1, TDRD9, TDRD1
